Source: Rummagene, which extracts columns of genes from supplementary tables. Genes are given as human symbols even where the study used another organism, and not in the table's order.

Genes (5): HPRT1, SLN, GAPDH, RYR2, SLC8A1
Column: cvaa162_supplementary_data.docx-9-Gene
Caption: A detailed description of all methods is provided in the **Supplementary material online**  Click here for additional data file

Paper: PMC8208741
